Paper: PMC7563833
Source: Rummagene, which extracts columns of genes from supplementary tables. Genes are given as human symbols even where the study used another organism, and not in the table's order.

Column: insects-11-00611.nxml--Sampling_Point_SP
Caption: the aim of investigating the parasitoids’ complex of the pest. Several sampling points (SPs) (**Table 1**)  Sampling points and habitat locationSP1SP2SP3SP4SP5SP6
Genes (6): SP1 SP4 SP2 SP6 SP3 SP5
